Paper: PMC6393652
Source: Rummagene, which extracts columns of genes from supplementary tables. Genes are given as human symbols even where the study used another organism, and not in the table's order.

Column: MGG3-7-na-s001.docx-1-Gene
Caption: 356 cases of LUAD and 164 cases of normal lung tissues (Supporting Information Table **S1**)  Click here for additional data file
Genes (20): TNNC1 SRPK1 HMGB3 AGER TGFBR3 GPM6A CLIC5 TNXB FAM107A EDNRB SLIT3 TMEM106B GOLM1 COL11A1 SPTBN1 ADH1B ADAMTSL3 ENTREP1 CCNB1 CENPU
